Paper: PMC12351345
Gene lists read by software from the paper's tables and supplementary files (Rummagene). Names were converted to human gene symbols, whatever the organism studied; row order is not kept.

Column: mmc3.xls-Sheet1-Supplementary_Table_2_Lactate_Metabolism-Related_Gene_in_the_Molecular_Signatures_databases
Genes (270): TMEM70, SCO1, CRPPA, COX20, SCO2, VPS13A, CHEK2, NFS1, HLA-DRB1, ATPAF2, PLEC, COX15, MRPS16, ACAT1, NDUFS2, MTO1, CD46, NDUFAF4, SLC25A26, PDHA1, NDUFAF1, MRPS14, INPP5K, UQCRB, CYC1, COQ2, LDHB, PITRM1, TXN2, CARS2, AARS2, MRPS28, PNPO, NDUFB10, TCIRG1, MPV17, NDUFA9, TWNK, SLC25A19, CFH, POMGNT1, CHCHD10, NDUFA8, POMGNT2, SOD1, MT-ND5, TK2, PMPCB, NDUFB3, RNASEH1, NDUFA6, MTRFR, LIAS, SURF1, EMB, MIPEP, COQ8A, SLC13A3, PIEZO1, MRPS34, NDUFV1, SDHB, GATA1, MYC, GOT2, PYGL, JAK2, SYNJ1, TSFM, TIMM50, NDUFAF8, POLG2, TET2, TIMMDC1, LIPT2, DNAJC19, SLC25A13, RHCE, SUCLG1, SLC25A4, COX14, MT-ATP6, SLC5A12, OGDH, PNPLA8, USB1, NDUFA1, GYS2, COQ9, NDUFA2, NDUFS6, YARS2, MT-ND6, TMEM126B, MT-ND3, LDHC, CFI, SLC25A3, NDUFAF6, POLG, ISCA1, LIPA, FOXRED1, PET100, BCS1L, MRPS22, FASTKD2, MDH2, ALDH4A1, SLC16A8, DAG1, RXYLT1, RB1, SQOR, NDUFS8, NARS2, LARGE1, MT-ND2, UQCC3, RHD, NDUFA11, COXFA4, HS6ST2, TRMT10C, HSD17B10, ACADM, WARS2, UQCRC2, SLC39A8, LIPT1, ATAD3A, ACAT2, HPDL, SLC5A8, OCRL, SIL1, GAA, RMND1, SLC19A3, SLC25A42, MVK, PNPLA2, CPT2, NDUFS3, PHKG2, RHAG, PLA2G6, FBXL4, SLC16A1, CLPB, RRM2B, RPS14, COX16, MT-CO2, GFM2, MT-ND4, FLI1, NGLY1, COX6A2, ADAMTS13, SFXN4, GTPBP3, NDUFS4, FKTN, TANGO2, TARS2, COG8, RARS1, NDUFB11, COL4A1, MPL, TIMM22, MRPL3, SLC19A1, B4GAT1, PDHX, NDUFS1, NDUFA10, MECP2, COX6B1, PNPT1, FDX2, CA5A, LYST, COQ4, ISCU, AGK, PUS1, POMT2, GFM1, LONP1, AIFM1, MT-ND1, NUBPL, PDP1, DLD, HIBCH, COX10, IRAK1, COX8A, UQCRQ, PIGA, SPP1, POMT1, FARS2, MTFMT, LDHD, NDUFB9, POMK, LDHAL6A, KY, COA8, B3GALNT2, CYP27A1, LDHAL6B, YARS1, SLC4A1, RARS2, MRPL12, HTRA2, FKRP, TUFM, DARS2, PC, LRPPRC, NAXE, ECHS1, SLC25A10, SERAC1, SLC16A3, COX4I1, LDHA, TRAPPC12, TACO1, SLC7A7, C1QBP, MICOS13, NDUFB8, ACAD9, KARS1, NDUFAF5, MT-CO3, NDUFV2, NDUFC2, PET117, HBB, MPC1, DGUOK, MT-CO1, MRPL44, SDHA, NDUFA12, SLC16A7, KCNN4, NDUFAF2, NDUFAF3, TP53, LYRM7, TRMU, NDUFA13, NDUFS7, CALR, HMGCL, PDSS1, PDSS2, TRMT5, COX5A, DNM1L, EARS2, STAT4

Column: mmc4.xls-Sheet1-Supplementary_Table_3_Overlapping_genes_related_to_Lactate_Metabolism_identified_in_the_GeneCards_and_Molecular_Signatures_databases
Genes (580): FBXL4, PNPLA8, SLC37A4, EHHADH, NDUFA8, BCL2, OCRL, LDHAL6B, OXCT1, ABCA1, AKR1A1, B4GAT1, ARSA, RMND1, OXT, NDUFAF4, F2, POMGNT1, GRHPR, CES1, APOB, TPI1, PPP1R15B, CLPB, PRODH, DARS2, CD46, SLC19A3, HK1, BMP1, NDUFA13, MT-ND1, ABCC8, PRKAA1, XDH, VPS13A, CFTR, HLCS, GNAS, ALDH6A1, CD36, UMPS, MRPS34, HLA-DRB1, PNPLA3, GATA1, AARS2, SLC7A7, TK2, MPV17, COA8, SLC2A2, DAG1, PDSS1, ADAMTS13, ASL, AMN, BCKDHB, CYCS, NDUFAF6, POMC, CHCHD10, GAPDH, YARS2, MRPL12, COX6B1, SUCLA2, APOC3, COXFA4, CYP17A1, SOD2, ALPP, COX15, NDUFS1, SLC11A2, NPC1, FKTN, FASTKD2, APOA2, GPT, SQOR, UCP2, POMGNT2, SPP1, TARS2, ALDOB, PET100, NR1H2, ACAD9, CYP2C19, CCL2, INSR, FARS2, INPP5K, MRPS22, CYB5R3, TYMP, LARGE1, IL6, PITRM1, TRMT10C, LDHAL6A, IBA57, NDUFA11, PPARA, LMBRD1, FAM3A, NDUFS7, STAR, DDC, NDUFAF5, TAFAZZIN, HADHA, LIPC, NDUFA6, SDHB, USB1, CYP2A6, CYP27A1, PLA2G6, AMPD3, SDHAF1, TP53, ATP7A, PMPCB, UGT1A1, RHD, LPIN1, CA5A, IL10, WARS2, DNAJC19, RNASEH1, CALR, RRM2B, MMACHC, JAK2, UGT1A9, SLC25A42, COX6A2, NR1H4, GOT2, NFS1, UCP3, G6PD, GALT, PIK3CA, RETN, LDLR, TRMT10A, SLC16A1, NFU1, ABCB1, GCDH, CYP27B1, SCO2, SLC25A13, CPT2, POR, PDP1, RYR1, SFTPC, G6PC1, PDHB, CYP2D6, NUBPL, SLC25A1, ALDH3A2, ACADS, CYP19A1, MRPS14, GSTM1, LMNA, UQCRC2, PTEN, TIMM50, RBP4, SLC25A3, SLC12A1, MT-CO1, DLD, TTR, COQ2, CRPPA, GATM, MT-ND2, IVD, POMK, PNP, PPIG, LEPR, KCNN4, C1QBP, HMGCL, POLG2, GYS2, ASS1, LEP, MRPL44, ADIPOQ, OTC, CYP3A4, CYP24A1, CALCA, TF, SLC40A1, UGT1A6, GTPBP3, UGT1A8, MC4R, MT-ATP6, CS, MRPS16, NDUFS2, PRKAB1, UQCRQ, MYC, AMPD1, IRS1, CPS1, LDHD, PMM2, SLC13A3, NDUFA2, MPC1, ABCA3, TH, COX10, NDUFV1, ATAD3A, NQO1, PYGM, ACADVL, NR3C2, OPA3, SLC22A5, B3GALNT2, VDR, PDHX, LCAT, SLC19A1, CTSD, SDHD, FLI1, TRMU, MRPS28, ISCA1, SERPINE1, ALB, IGF1, B2M, STAT4, PHKG2, PPARD, LRPPRC, TWNK, SLC25A26, INS, POMT2, AGXT, CFH, NAGS, UEVLD, PPARG, CARS2, TXN2, LPL, ETFA, SIL1, DPYD, CYP2E1, NR3C1, HSD11B2, VEGFA, SIRT1, TET2, MTHFR, GGT1, CYP1A2, FASN, CBS, RARS2, MECP2, SFXN4, GBE1, HJV, GCG, IARS2, LIPT1, NDUFC2, TPMT, PCCA, BRCA1, CYP11A1, CYP3A5, FMO3, NDUFS4, GCK, PPARGC1A, ACAT1, MMAB, SLC25A4, COG8, NDUFAF2, MT-ND3, GAMT, MTRFR, COQ4, HS6ST2, FH, SUOX, ATPAF2, CASR, PNPT1, SFTPB, EPRS1, MDH2, NDUFA10, SCO1, DNM1L, PKM, GBA1, NDUFB10, RARS1, POLG, ACE, PCCB, NDUFAF8, DGUOK, COX8A, HADHB, KCNJ11, LIPE, SERAC1, MT-ND5, PON1, FADS1, PRKAA2, TACO1, HPDL, NDUFB9, MDH1, ACACA, IGF2, SYNJ1, PNPLA2, LIAS, KARS1, NOS3, MRPL3, YARS1, NGLY1, PET117, TNF, GFM1, TRMT5, ESR1, ATP5F1E, TAT, SLC16A4, CPT1A, MPO, SLC16A8, SLC5A12, BTD, LYRM7, LIPT2, COX16, AHCY, HNF4A, REN, ALPL, HPRT1, ECHS1, UQCRB, SMPD1, GAA, RB1, PHKA2, MT-ND4, LDHB, MTO1, FKRP, BAAT, NDUFA9, SUCLG1, NARS2, SHBG, COQ9, BCS1L, BGLAP, SLC4A1, UCP1, MTTP, AGK, SLC2A1, NDUFA12, CHEK2, RXYLT1, MT-ND6, GHRL, FOXRED1, EARS2, PSAP, PDSS2, FLAD1, SLC39A8, GALK1, GLUD1, HMOX1, RHCE, HADH, AUH, TFRC, APOE, COX14, TUFM, POMT1, NDUFB11, EMB, COX20, CYP1A1, PCK2, NDUFB8, GSTP1, ARG1, KL, ETFDH, GSS, CYP7A1, COX5A, PLEC, PAH, TRAPPC12, MMUT, SLCO1B1, SLC25A10, LIPA, TMEM126B, PNPO, COA3, OGDH, PDHA1, CFI, TMEM70, TCIRG1, SLC16A3, HP, UQCC3, PIGA, SREBF1, TANGO2, ACAT2, ETHE1, HIF1A, PC, ISCU, IL1B, ADH1B, VKORC1, MIPEP, ADSL, AGL, CRP, PTH, TSFM, SLC12A3, C3, PPA2, CAT, UQCRFS1, MLYCD, GK, PTGS2, GFM2, NR1I2, ALDH4A1, SLC17A5, HTRA2, MTOR, FAH, PTHLH, LDHA, MFSD2A, DHFR, NDUFS3, AIFM1, HMGCR, CSF2RA, NDUFAF1, HAMP, MT-CYB, SI, LDHC, RHAG, NDUFS8, ALDH7A1, PCK1, MVK, MPL, HK2, SLC25A20, KY, SLC2A4, NDUFB3, ETFB, ALDH5A1, ATP5F1A, COQ8A, TLR4, CYP2C9, MTFMT, NDUFV2, SOD1, NPY, FABP2, TCF7L2, FGF21, TGFB1, CNR1, SLC25A19, LONP1, PIEZO1, MMAA, ALDH2, SURF1, PFKM, RPS14, SDHA, IRAK1, BOLA3, APOA1, APRT, PIK3C2A, NAXE, PRDX1, LYST, ACADM, HBB, GH1, ATP7B, PRL, ENPP1, NDUFS6, MT-CO3, TPK1, SLC25A15, EPO, CYC1, TIMM22, COX4I1, AKT1, HSD17B10, MICOS13, BCHE, CYP2C8, MTR, ADA, CYP2B6, FGF23, CAV1, NDUFA1, SLC5A8, ADRB2, PYGL, GSR, CP, SLC16A7, NAGLU, NDUFAF3, COL4A1, TIMMDC1, COMT, MT-CO2, ALDH9A1, HIBCH, FBP1, PUS1, FDX2, GLDC
